Gene lists read by software from the paper's tables and supplementary files (Rummagene). Names were converted to human gene symbols, whatever the organism studied; row order is not kept.

Genes (9): AGT FABP2 CYP2C8 CYP11B2 CLOCK AGTR1 NOS3 REN MTHFR
Column: v1.xml-Table_1-Gene_s

Genes (7): AGT CYP11B2 MTHFR NOS3 AGTR1 CLOCK REN
Column: v1.xml-Table_3-Gene; v1.xml-Table_4-Gene

Genes (5): CLOCK NOS3 REN AGT MTHFR
Column: 12920_2026_2437_MOESM2_ESM.docx-5-eGene_Gene_Affected

Paper: PMC13692846
